Paper: PMC9574492 (part 7 of 7)
Gene lists read by software from the paper's tables and supplementary files (Rummagene). Names were converted to human gene symbols, whatever the organism studied; row order is not kept.

Column: CTM2-12-e1084-s002.xlsx-Sheet1-Unnamed_502
Caption: obtained using a Keyence BZ‐X700 microscope (Keyence, Osaka, Japan). For antibody information, see Table **S1**  Supporting Information  Click here for additional data file
Genes (6): EPB41L3, LSM14B, MPZL3, PNKD, STXBP5L, TBL1XR1

Column: CTM2-12-e1084-s002.xlsx-Sheet1-Unnamed_503
Caption: obtained using a Keyence BZ‐X700 microscope (Keyence, Osaka, Japan). For antibody information, see Table **S1**  Supporting Information  Click here for additional data file
Genes (6): CLDN1, FKBP2, LIN9, LRRK1, MRC2, NUCB2

Column: CTM2-12-e1084-s002.xlsx-Sheet1-Unnamed_504
Caption: obtained using a Keyence BZ‐X700 microscope (Keyence, Osaka, Japan). For antibody information, see Table **S1**  Supporting Information  Click here for additional data file
Genes (6): EIF5A2, IL17RC, LRRFIP1, MRPL21, SFT2D1, TMEM169

Column: CTM2-12-e1084-s002.xlsx-Sheet1-Unnamed_505
Caption: obtained using a Keyence BZ‐X700 microscope (Keyence, Osaka, Japan). For antibody information, see Table **S1**  Supporting Information  Click here for additional data file
Genes (5): GMDS, LRRC26, MRPL3, SCOC, SUGCT

Column: CTM2-12-e1084-s002.xlsx-Sheet1-Unnamed_506
Caption: obtained using a Keyence BZ‐X700 microscope (Keyence, Osaka, Japan). For antibody information, see Table **S1**  Supporting Information  Click here for additional data file
Genes (6): KNTC1, LRPAP1, MRPS7, PHAX, SLC20A2, TBX2

Column: CTM2-12-e1084-s002.xlsx-Sheet1-Unnamed_507
Caption: obtained using a Keyence BZ‐X700 microscope (Keyence, Osaka, Japan). For antibody information, see Table **S1**  Supporting Information  Click here for additional data file
Genes (5): DDX21, LRP6, MS4A2, NUPR1, SLPI

Column: CTM2-12-e1084-s002.xlsx-Sheet1-Unnamed_508
Caption: obtained using a Keyence BZ‐X700 microscope (Keyence, Osaka, Japan). For antibody information, see Table **S1**  Supporting Information  Click here for additional data file
Genes (5): DBNDD1, LPP, MSC, PDCD1LG2, RPS27L

Column: CTM2-12-e1084-s002.xlsx-Sheet1-Unnamed_509
Caption: obtained using a Keyence BZ‐X700 microscope (Keyence, Osaka, Japan). For antibody information, see Table **S1**  Supporting Information  Click here for additional data file
Genes (5): FOXD1, LPCAT2, MS4A14, MSMO1, TMEM14C

Column: CTM2-12-e1084-s002.xlsx-Sheet1-Unnamed_510
Caption: obtained using a Keyence BZ‐X700 microscope (Keyence, Osaka, Japan). For antibody information, see Table **S1**  Supporting Information  Click here for additional data file
Genes (6): B4GALNT4, ECHS1, GPR158, LMO4, MSX2, STK32C

Column: CTM2-12-e1084-s002.xlsx-Sheet1-Unnamed_511
Caption: obtained using a Keyence BZ‐X700 microscope (Keyence, Osaka, Japan). For antibody information, see Table **S1**  Supporting Information  Click here for additional data file
Genes (6): COX6A1, IER5L, LLGL2, MTG1, PRDM5, TLCD5

Column: CTM2-12-e1084-s002.xlsx-Sheet1-Unnamed_512
Caption: obtained using a Keyence BZ‐X700 microscope (Keyence, Osaka, Japan). For antibody information, see Table **S1**  Supporting Information  Click here for additional data file
Genes (5): ESPL1, LIPH, MESP1, MTHFD2L, SRP14

Column: CTM2-12-e1084-s002.xlsx-Sheet1-Unnamed_513
Caption: obtained using a Keyence BZ‐X700 microscope (Keyence, Osaka, Japan). For antibody information, see Table **S1**  Supporting Information  Click here for additional data file
Genes (5): LIMK2, MTMR10, PTGR1, PTTG1, RET

Column: CTM2-12-e1084-s002.xlsx-Sheet1-Unnamed_514
Caption: obtained using a Keyence BZ‐X700 microscope (Keyence, Osaka, Japan). For antibody information, see Table **S1**  Supporting Information  Click here for additional data file
Genes (6): DUSP4, IRF6, LIMA1, LRG1, MTIF3, MVD

Column: CTM2-12-e1084-s002.xlsx-Sheet1-Unnamed_515
Caption: obtained using a Keyence BZ‐X700 microscope (Keyence, Osaka, Japan). For antibody information, see Table **S1**  Supporting Information  Click here for additional data file
Genes (6): LGALS3BP, MVK, SHC4, ST6GAL1, TLCD3A, UNC5A

Column: CTM2-12-e1084-s002.xlsx-Sheet1-Unnamed_516
Caption: obtained using a Keyence BZ‐X700 microscope (Keyence, Osaka, Japan). For antibody information, see Table **S1**  Supporting Information  Click here for additional data file
Genes (5): GALNT1, LGALS3, MXRA5, STXBP1, WIPI1

Column: CTM2-12-e1084-s002.xlsx-Sheet1-Unnamed_517
Caption: obtained using a Keyence BZ‐X700 microscope (Keyence, Osaka, Japan). For antibody information, see Table **S1**  Supporting Information  Click here for additional data file
Genes (6): CTPS1, FBL, LEPROT, MYBPC1, SMARCC1, YPEL1

Column: CTM2-12-e1084-s002.xlsx-Sheet1-Unnamed_518
Caption: obtained using a Keyence BZ‐X700 microscope (Keyence, Osaka, Japan). For antibody information, see Table **S1**  Supporting Information  Click here for additional data file
Genes (6): CARMIL3, LASP1, MYO1F, PCSK5, PLEKHB2, TBC1D8B

Column: CTM2-12-e1084-s002.xlsx-Sheet1-Unnamed_519
Caption: obtained using a Keyence BZ‐X700 microscope (Keyence, Osaka, Japan). For antibody information, see Table **S1**  Supporting Information  Click here for additional data file
Genes (6): CDCA5, COL22A1, GABARAPL2, LAMP1, NAALAD2, SACK1B

Column: CTM2-12-e1084-s002.xlsx-Sheet1-Unnamed_520
Caption: obtained using a Keyence BZ‐X700 microscope (Keyence, Osaka, Japan). For antibody information, see Table **S1**  Supporting Information  Click here for additional data file
Genes (5): ATP1B1, LAMC2, NANS, OFD1, ST3GAL6

Column: CTM2-12-e1084-s002.xlsx-Sheet1-Unnamed_521
Caption: obtained using a Keyence BZ‐X700 microscope (Keyence, Osaka, Japan). For antibody information, see Table **S1**  Supporting Information  Click here for additional data file
Genes (5): GOLPH3, HSH2D, LAMC1, NAPG, PAFAH1B3

Column: CTM2-12-e1084-s002.xlsx-Sheet1-Unnamed_522
Caption: obtained using a Keyence BZ‐X700 microscope (Keyence, Osaka, Japan). For antibody information, see Table **S1**  Supporting Information  Click here for additional data file
Genes (6): ARHGAP11A, DHRS7, DSTN, LAMB2, NARS2, RRP9

Column: CTM2-12-e1084-s002.xlsx-Sheet1-Unnamed_523
Caption: obtained using a Keyence BZ‐X700 microscope (Keyence, Osaka, Japan). For antibody information, see Table **S1**  Supporting Information  Click here for additional data file
Genes (6): LAMA5, MYO5C, NAV1, RETREG1, TLCD3B, TMEM256

Column: CTM2-12-e1084-s002.xlsx-Sheet1-Unnamed_524
Caption: obtained using a Keyence BZ‐X700 microscope (Keyence, Osaka, Japan). For antibody information, see Table **S1**  Supporting Information  Click here for additional data file
Genes (6): DNAJC1, LAD1, MCM10, MYO19, NAV3, PKIB

Column: CTM2-12-e1084-s002.xlsx-Sheet1-Unnamed_525
Caption: obtained using a Keyence BZ‐X700 microscope (Keyence, Osaka, Japan). For antibody information, see Table **S1**  Supporting Information  Click here for additional data file
Genes (5): ATP5PD, CD74, GRM8, L1CAM, NBR1

Column: CTM2-12-e1084-s002.xlsx-Sheet1-Unnamed_526
Caption: obtained using a Keyence BZ‐X700 microscope (Keyence, Osaka, Japan). For antibody information, see Table **S1**  Supporting Information  Click here for additional data file
Genes (6): APOBEC3B, BOLA3, KXD1, NCAPD3, PPARGC1B, STS

Column: CTM2-12-e1084-s002.xlsx-Sheet1-Unnamed_527
Caption: obtained using a Keyence BZ‐X700 microscope (Keyence, Osaka, Japan). For antibody information, see Table **S1**  Supporting Information  Click here for additional data file
Genes (6): DNALI1, KRT8, NCF2, POLD1, SCARB2, WDR36

Column: CTM2-12-e1084-s002.xlsx-Sheet1-Unnamed_528
Caption: obtained using a Keyence BZ‐X700 microscope (Keyence, Osaka, Japan). For antibody information, see Table **S1**  Supporting Information  Click here for additional data file
Genes (5): CALR, CYGB, HIVEP3, KRT4, NCKAP1L

Column: CTM2-12-e1084-s002.xlsx-Sheet1-Unnamed_529
Caption: obtained using a Keyence BZ‐X700 microscope (Keyence, Osaka, Japan). For antibody information, see Table **S1**  Supporting Information  Click here for additional data file
Genes (5): KRT23, NDNF, PRDX6, PUS1, SLC30A2

Column: CTM2-12-e1084-s002.xlsx-Sheet1-Unnamed_530
Caption: obtained using a Keyence BZ‐X700 microscope (Keyence, Osaka, Japan). For antibody information, see Table **S1**  Supporting Information  Click here for additional data file
Genes (5): EIF2AK1, KRT19, NDRG3, TGM2, WTIP

Column: CTM2-12-e1084-s002.xlsx-Sheet1-Unnamed_533
Caption: obtained using a Keyence BZ‐X700 microscope (Keyence, Osaka, Japan). For antibody information, see Table **S1**  Supporting Information  Click here for additional data file
Genes (5): KMT2C, LNX1, NECAP1, NOP16, PHF3

Column: CTM2-12-e1084-s002.xlsx-Sheet1-Unnamed_535
Caption: obtained using a Keyence BZ‐X700 microscope (Keyence, Osaka, Japan). For antibody information, see Table **S1**  Supporting Information  Click here for additional data file
Genes (5): HACD3, KLF7, NELL1, NRCAM, VSTM5

Column: CTM2-12-e1084-s002.xlsx-Sheet1-Unnamed_536
Caption: obtained using a Keyence BZ‐X700 microscope (Keyence, Osaka, Japan). For antibody information, see Table **S1**  Supporting Information  Click here for additional data file
Genes (5): DOCK4, HP1BP3, KLF5, NEO1, PTDSS1

Column: CTM2-12-e1084-s002.xlsx-Sheet1-Unnamed_538
Caption: obtained using a Keyence BZ‐X700 microscope (Keyence, Osaka, Japan). For antibody information, see Table **S1**  Supporting Information  Click here for additional data file
Genes (5): CNR1, KDELR2, KLF10, NF2, VTCN1

Column: CTM2-12-e1084-s002.xlsx-Sheet1-Unnamed_539
Caption: obtained using a Keyence BZ‐X700 microscope (Keyence, Osaka, Japan). For antibody information, see Table **S1**  Supporting Information  Click here for additional data file
Genes (5): KLC3, NFAT5, PGBD5, RPL23, SCML2

Column: CTM2-12-e1084-s002.xlsx-Sheet1-Unnamed_541
Caption: obtained using a Keyence BZ‐X700 microscope (Keyence, Osaka, Japan). For antibody information, see Table **S1**  Supporting Information  Click here for additional data file
Genes (5): B3GALT4, KIF13A, NFIX, TCEAL9, WASF3

Column: CTM2-12-e1084-s002.xlsx-Sheet1-Unnamed_542
Caption: obtained using a Keyence BZ‐X700 microscope (Keyence, Osaka, Japan). For antibody information, see Table **S1**  Supporting Information  Click here for additional data file
Genes (5): B2M, GGT1, ISM1, KIAA1671, NID2

Column: CTM2-12-e1084-s002.xlsx-Sheet1-Unnamed_543
Caption: obtained using a Keyence BZ‐X700 microscope (Keyence, Osaka, Japan). For antibody information, see Table **S1**  Supporting Information  Click here for additional data file
Genes (5): CD36, CEBPZOS, NHSL3, NIT1, PCOLCE2

Column: CTM2-12-e1084-s002.xlsx-Sheet1-Unnamed_545
Caption: obtained using a Keyence BZ‐X700 microscope (Keyence, Osaka, Japan). For antibody information, see Table **S1**  Supporting Information  Click here for additional data file
Genes (5): BLTP2, ERBIN, NLK, SELENOP, SOX12

Column: CTM2-12-e1084-s002.xlsx-Sheet1-Unnamed_546
Caption: obtained using a Keyence BZ‐X700 microscope (Keyence, Osaka, Japan). For antibody information, see Table **S1**  Supporting Information  Click here for additional data file
Genes (5): CSF2RB, GOLGA2, HPDL, KIAA0040, NLRC3

Column: CTM2-12-e1084-s002.xlsx-Sheet1-Unnamed_547
Caption: obtained using a Keyence BZ‐X700 microscope (Keyence, Osaka, Japan). For antibody information, see Table **S1**  Supporting Information  Click here for additional data file
Genes (5): ATP5MJ, CNN2, KDM7A, NLRC5, RARRES1

Column: CTM2-12-e1084-s002.xlsx-Sheet1-Unnamed_548
Caption: obtained using a Keyence BZ‐X700 microscope (Keyence, Osaka, Japan). For antibody information, see Table **S1**  Supporting Information  Click here for additional data file
Genes (5): ANKRD36B, DZIP1, KDM5B, NDUFB9, NOL3

Column: CTM2-12-e1084-s002.xlsx-Sheet1-Unnamed_549
Caption: obtained using a Keyence BZ‐X700 microscope (Keyence, Osaka, Japan). For antibody information, see Table **S1**  Supporting Information  Click here for additional data file
Genes (5): KDM3B, KTN1, NOL9, RGS20, VWA5A

Column: CTM2-12-e1084-s002.xlsx-Sheet1-Unnamed_550
Caption: obtained using a Keyence BZ‐X700 microscope (Keyence, Osaka, Japan). For antibody information, see Table **S1**  Supporting Information  Click here for additional data file
Genes (5): C4BPA, KDM3A, NPDC1, TMED3, TOP1MT

Column: CTM2-12-e1084-s002.xlsx-Sheet1-Unnamed_551
Caption: obtained using a Keyence BZ‐X700 microscope (Keyence, Osaka, Japan). For antibody information, see Table **S1**  Supporting Information  Click here for additional data file
Genes (5): FDFT1, KCTD1, LURAP1L, NPIPA1, PLD6

Column: CTM2-12-e1084-s002.xlsx-Sheet1-Unnamed_552
Caption: obtained using a Keyence BZ‐X700 microscope (Keyence, Osaka, Japan). For antibody information, see Table **S1**  Supporting Information  Click here for additional data file
Genes (5): DYNLRB1, KCNQ1, NPIPA8, NTNG1, TFPI

Column: CTM2-12-e1084-s002.xlsx-Sheet1-Unnamed_554
Caption: obtained using a Keyence BZ‐X700 microscope (Keyence, Osaka, Japan). For antibody information, see Table **S1**  Supporting Information  Click here for additional data file
Genes (5): CWC15, FGL1, KANSL1L, MAPKAPK3, NR2F1

Column: CTM2-12-e1084-s002.xlsx-Sheet1-Unnamed_555
Caption: obtained using a Keyence BZ‐X700 microscope (Keyence, Osaka, Japan). For antibody information, see Table **S1**  Supporting Information  Click here for additional data file
Genes (5): KANK4, NRIP2, SCGN, SEC31A, SLC26A7

Column: CTM2-12-e1084-s002.xlsx-Sheet1-Unnamed_556
Caption: obtained using a Keyence BZ‐X700 microscope (Keyence, Osaka, Japan). For antibody information, see Table **S1**  Supporting Information  Click here for additional data file
Genes (5): CABP4, JUP, NDFIP1, NRK, PPP2R2B

Column: CTM2-12-e1084-s002.xlsx-Sheet1-Unnamed_557
Caption: obtained using a Keyence BZ‐X700 microscope (Keyence, Osaka, Japan). For antibody information, see Table **S1**  Supporting Information  Click here for additional data file
Genes (5): ATAD3B, JAK2, LYRM2, NRP1, REEP6

Column: CTM2-12-e1084-s002.xlsx-Sheet1-Unnamed_558
Caption: obtained using a Keyence BZ‐X700 microscope (Keyence, Osaka, Japan). For antibody information, see Table **S1**  Supporting Information  Click here for additional data file
Genes (5): DHX37, JADE1, NSD1, OS9, PAPSS2

Column: CTM2-12-e1084-s002.xlsx-Sheet1-Unnamed_560
Caption: obtained using a Keyence BZ‐X700 microscope (Keyence, Osaka, Japan). For antibody information, see Table **S1**  Supporting Information  Click here for additional data file
Genes (5): CERCAM, ITPRIPL1, NT5DC3, NXPE4, TMED9

Column: CTM2-12-e1084-s002.xlsx-Sheet1-Unnamed_561
Caption: obtained using a Keyence BZ‐X700 microscope (Keyence, Osaka, Japan). For antibody information, see Table **S1**  Supporting Information  Click here for additional data file
Genes (5): BCCIP, ITPR3, MEIS3, NUDT12, SLC25A15

Column: CTM2-12-e1084-s002.xlsx-Sheet1-Unnamed_562
Caption: obtained using a Keyence BZ‐X700 microscope (Keyence, Osaka, Japan). For antibody information, see Table **S1**  Supporting Information  Click here for additional data file
Genes (5): CTPS1, ITPR2, NUDT19, RPN1, TEAD2

Column: CTM2-12-e1084-s002.xlsx-Sheet1-Unnamed_563
Caption: obtained using a Keyence BZ‐X700 microscope (Keyence, Osaka, Japan). For antibody information, see Table **S1**  Supporting Information  Click here for additional data file
Genes (5): GLS, ITGB8, NUDT3, USP16, WSCD1

Column: CTM2-12-e1084-s002.xlsx-Sheet1-Unnamed_564
Caption: obtained using a Keyence BZ‐X700 microscope (Keyence, Osaka, Japan). For antibody information, see Table **S1**  Supporting Information  Click here for additional data file
Genes (5): ANKFN1, ITGB4, NIPSNAP2, NUDT9, TGFBR2

Column: CTM2-12-e1084-s002.xlsx-Sheet1-Unnamed_566
Caption: obtained using a Keyence BZ‐X700 microscope (Keyence, Osaka, Japan). For antibody information, see Table **S1**  Supporting Information  Click here for additional data file
Genes (5): DDIAS, HSF2BP, ISOC1, NBL1, OAZ3

Column: CTM2-12-e1084-s002.xlsx-Sheet1-Unnamed_567
Caption: obtained using a Keyence BZ‐X700 microscope (Keyence, Osaka, Japan). For antibody information, see Table **S1**  Supporting Information  Click here for additional data file
Genes (5): ATP2C2, ISL1, MRPL33, NXN, OFD1

Column: CTM2-12-e1084-s002.xlsx-Sheet1-Unnamed_568
Caption: obtained using a Keyence BZ‐X700 microscope (Keyence, Osaka, Japan). For antibody information, see Table **S1**  Supporting Information  Click here for additional data file
Genes (5): C5, ISCA2, OLFML1, PAICS, TCEAL8

Column: CTM2-12-e1084-s002.xlsx-Sheet1-Unnamed_569
Caption: obtained using a Keyence BZ‐X700 microscope (Keyence, Osaka, Japan). For antibody information, see Table **S1**  Supporting Information  Click here for additional data file
Genes (5): HLA-DMB, IRX5, ORAI2, SERPINB2, VPS36

Column: CTM2-12-e1084-s002.xlsx-Sheet1-Unnamed_571
Caption: obtained using a Keyence BZ‐X700 microscope (Keyence, Osaka, Japan). For antibody information, see Table **S1**  Supporting Information  Click here for additional data file
Genes (5): CATSPERT, CLDN8, IRF9, OSBPL8, VPS35

Column: CTM2-12-e1084-s002.xlsx-Sheet1-Unnamed_572
Caption: obtained using a Keyence BZ‐X700 microscope (Keyence, Osaka, Japan). For antibody information, see Table **S1**  Supporting Information  Click here for additional data file
Genes (5): EEIG1, ERBB3, IRF2BP2, P2RX7, WIF1

Column: CTM2-12-e1084-s002.xlsx-Sheet1-Unnamed_573
Caption: obtained using a Keyence BZ‐X700 microscope (Keyence, Osaka, Japan). For antibody information, see Table **S1**  Supporting Information  Click here for additional data file
Genes (5): CDH8, GRB2, IRF2BP1, PABPC1L2A, ZBTB38

Column: CTM2-12-e1084-s002.xlsx-Sheet1-Unnamed_574
Caption: obtained using a Keyence BZ‐X700 microscope (Keyence, Osaka, Japan). For antibody information, see Table **S1**  Supporting Information  Click here for additional data file
Genes (5): ACAA1, ALDH1B1, IQSEC1, PABPC1L2B, TTLL7

Column: CTM2-12-e1084-s002.xlsx-Sheet1-Unnamed_575
Caption: obtained using a Keyence BZ‐X700 microscope (Keyence, Osaka, Japan). For antibody information, see Table **S1**  Supporting Information  Click here for additional data file
Genes (5): CREB3L1, IQGAP1, NLGN4Y, PACSIN2, PRDX2

Column: CTM2-12-e1084-s002.xlsx-Sheet1-Unnamed_576
Caption: obtained using a Keyence BZ‐X700 microscope (Keyence, Osaka, Japan). For antibody information, see Table **S1**  Supporting Information  Click here for additional data file
Genes (5): COPS9, IP6K2, KIF23, MAPK8IP2, PADI2

Column: CTM2-12-e1084-s002.xlsx-Sheet1-Unnamed_577
Caption: obtained using a Keyence BZ‐X700 microscope (Keyence, Osaka, Japan). For antibody information, see Table **S1**  Supporting Information  Click here for additional data file
Genes (5): DPY30, IFT70A, INO80D, PAK1IP1, TSR1

Column: CTM2-12-e1084-s002.xlsx-Sheet1-Unnamed_578
Caption: obtained using a Keyence BZ‐X700 microscope (Keyence, Osaka, Japan). For antibody information, see Table **S1**  Supporting Information  Click here for additional data file
Genes (5): IMPA1, MRPL36, P3H4, PAK4, PYDC1

Column: CTM2-12-e1084-s002.xlsx-Sheet1-Unnamed_579
Caption: obtained using a Keyence BZ‐X700 microscope (Keyence, Osaka, Japan). For antibody information, see Table **S1**  Supporting Information  Click here for additional data file
Genes (5): IL18R1, IPO5, PAPPA, SBK1, ZBTB38

Column: CTM2-12-e1084-s002.xlsx-Sheet1-Unnamed_582
Caption: obtained using a Keyence BZ‐X700 microscope (Keyence, Osaka, Japan). For antibody information, see Table **S1**  Supporting Information  Click here for additional data file
Genes (5): IKBIP, IKZF2, PBDC1, PDZK1IP1, SMDT1

Column: CTM2-12-e1084-s002.xlsx-Sheet1-Unnamed_584
Caption: obtained using a Keyence BZ‐X700 microscope (Keyence, Osaka, Japan). For antibody information, see Table **S1**  Supporting Information  Click here for additional data file
Genes (5): IGBP1, IPO4, NDUFA11, PCDH18, PPP3CA

Column: CTM2-12-e1084-s002.xlsx-Sheet1-Unnamed_585
Caption: obtained using a Keyence BZ‐X700 microscope (Keyence, Osaka, Japan). For antibody information, see Table **S1**  Supporting Information  Click here for additional data file
Genes (5): GNL3, IFNGR2, KAT2A, PARD3B, PCDHB2

Column: CTM2-12-e1084-s002.xlsx-Sheet1-Unnamed_587
Caption: obtained using a Keyence BZ‐X700 microscope (Keyence, Osaka, Japan). For antibody information, see Table **S1**  Supporting Information  Click here for additional data file
Genes (5): BCL2L15, IDH2, PCNX1, SYT2, UBE2L3

Column: CTM2-12-e1084-s002.xlsx-Sheet1-Unnamed_590
Caption: obtained using a Keyence BZ‐X700 microscope (Keyence, Osaka, Japan). For antibody information, see Table **S1**  Supporting Information  Click here for additional data file
Genes (5): FAM161B, HSPE1-MOB4, LTB4R2, PDGFRA, USO1

Column: CTM2-12-e1084-s002.xlsx-Sheet1-Unnamed_591
Caption: obtained using a Keyence BZ‐X700 microscope (Keyence, Osaka, Japan). For antibody information, see Table **S1**  Supporting Information  Click here for additional data file
Genes (5): C12orf75, HSPB1, IL36RN, PDHX, TXNDC17

Column: CTM2-12-e1084-s002.xlsx-Sheet1-Unnamed_592
Caption: obtained using a Keyence BZ‐X700 microscope (Keyence, Osaka, Japan). For antibody information, see Table **S1**  Supporting Information  Click here for additional data file
Genes (5): ANO7, FOXP1, HSD17B10, NDRG4, PDIA6

Column: CTM2-12-e1084-s002.xlsx-Sheet1-Unnamed_593
Caption: obtained using a Keyence BZ‐X700 microscope (Keyence, Osaka, Japan). For antibody information, see Table **S1**  Supporting Information  Click here for additional data file
Genes (5): DNAJC19, HP1BP3, NAV3, NRG3, PDZD2

Column: CTM2-12-e1084-s002.xlsx-Sheet1-Unnamed_594
Caption: obtained using a Keyence BZ‐X700 microscope (Keyence, Osaka, Japan). For antibody information, see Table **S1**  Supporting Information  Click here for additional data file
Genes (5): ALPK1, HOXD13, NCR3LG1, PEAK1, SENP6

Column: CTM2-12-e1084-s002.xlsx-Sheet1-Unnamed_595
Caption: obtained using a Keyence BZ‐X700 microscope (Keyence, Osaka, Japan). For antibody information, see Table **S1**  Supporting Information  Click here for additional data file
Genes (5): ARSD, BAZ1B, HOXB5, NUCLEOLIN, PER3

Column: CTM2-12-e1084-s002.xlsx-Sheet1-Unnamed_596
Caption: obtained using a Keyence BZ‐X700 microscope (Keyence, Osaka, Japan). For antibody information, see Table **S1**  Supporting Information  Click here for additional data file
Genes (5): CLIP1, HOXA5, KLHL29, PEX10, RNFT1

Column: CTM2-12-e1084-s002.xlsx-Sheet1-Unnamed_597
Caption: obtained using a Keyence BZ‐X700 microscope (Keyence, Osaka, Japan). For antibody information, see Table **S1**  Supporting Information  Click here for additional data file
Genes (5): HOXA13, IL36R, PEX11A, ST8SIA1, UBTF

Column: CTM2-12-e1084-s002.xlsx-Sheet1-Unnamed_598
Caption: obtained using a Keyence BZ‐X700 microscope (Keyence, Osaka, Japan). For antibody information, see Table **S1**  Supporting Information  Click here for additional data file
Genes (5): HOXA10, NSG1, PEX11B, PSMB5, RNF24

Column: CTM2-12-e1084-s002.xlsx-Sheet1-Unnamed_599
Caption: obtained using a Keyence BZ‐X700 microscope (Keyence, Osaka, Japan). For antibody information, see Table **S1**  Supporting Information  Click here for additional data file
Genes (5): HOMER2, P2RY11, PEX13, SERINC1, SLC40A1

Column: CTM2-12-e1084-s002.xlsx-Sheet1-Unnamed_601
Caption: obtained using a Keyence BZ‐X700 microscope (Keyence, Osaka, Japan). For antibody information, see Table **S1**  Supporting Information  Click here for additional data file
Genes (5): BKGD, HNRNPUL2, PEX6, SERPINB13, TPR

Column: CTM2-12-e1084-s002.xlsx-Sheet1-Unnamed_602
Caption: obtained using a Keyence BZ‐X700 microscope (Keyence, Osaka, Japan). For antibody information, see Table **S1**  Supporting Information  Click here for additional data file
Genes (5): CFAP69, ERP29, HNRNPM, PEX7, RILPL1

Column: CTM2-12-e1084-s002.xlsx-Sheet1-Unnamed_603
Caption: obtained using a Keyence BZ‐X700 microscope (Keyence, Osaka, Japan). For antibody information, see Table **S1**  Supporting Information  Click here for additional data file
Genes (5): ADAM23, BNIP3L, HNRNPD, MAP3K13, PGAP2

Column: CTM2-12-e1084-s002.xlsx-Sheet1-Unnamed_605
Caption: obtained using a Keyence BZ‐X700 microscope (Keyence, Osaka, Japan). For antibody information, see Table **S1**  Supporting Information  Click here for additional data file
Genes (5): FAM114A1, HNF1B, PGR, RPL31, SLC27A4

Column: CTM2-12-e1084-s002.xlsx-Sheet1-Unnamed_606
Caption: obtained using a Keyence BZ‐X700 microscope (Keyence, Osaka, Japan). For antibody information, see Table **S1**  Supporting Information  Click here for additional data file
Genes (5): BCL2A1, HIVEP3, MDN1, PHF23, VCP

Column: CTM2-12-e1084-s002.xlsx-Sheet1-Unnamed_607
Caption: obtained using a Keyence BZ‐X700 microscope (Keyence, Osaka, Japan). For antibody information, see Table **S1**  Supporting Information  Click here for additional data file
Genes (5): ABCC8, HIVEP2, PICK1, TNFSF4, USP7

Column: CTM2-12-e1084-s002.xlsx-Sheet1-Unnamed_608
Caption: obtained using a Keyence BZ‐X700 microscope (Keyence, Osaka, Japan). For antibody information, see Table **S1**  Supporting Information  Click here for additional data file
Genes (5): COX8A, HIP1R, NCOA7, PIEZO2, RPGRIP1L

Column: CTM2-12-e1084-s002.xlsx-Sheet1-Unnamed_610
Caption: obtained using a Keyence BZ‐X700 microscope (Keyence, Osaka, Japan). For antibody information, see Table **S1**  Supporting Information  Click here for additional data file
Genes (5): DSP, HIGD2A, PIGN, POPDC2, SOBP

Column: CTM2-12-e1084-s002.xlsx-Sheet1-Unnamed_611
Caption: obtained using a Keyence BZ‐X700 microscope (Keyence, Osaka, Japan). For antibody information, see Table **S1**  Supporting Information  Click here for additional data file
Genes (5): ENOX1, GCSH, HES1, HSPE1, PIGO

Column: CTM2-12-e1084-s002.xlsx-Sheet1-Unnamed_612
Caption: obtained using a Keyence BZ‐X700 microscope (Keyence, Osaka, Japan). For antibody information, see Table **S1**  Supporting Information  Click here for additional data file
Genes (5): HEBP2, IFT57, PKD1, TMEM165, ZC3H8

Column: CTM2-12-e1084-s002.xlsx-Sheet1-Unnamed_613
Caption: obtained using a Keyence BZ‐X700 microscope (Keyence, Osaka, Japan). For antibody information, see Table **S1**  Supporting Information  Click here for additional data file
Genes (5): FIBCD1, HDAC5, IL13RA2, PKDCC, ZFR

Column: CTM2-12-e1084-s002.xlsx-Sheet1-Unnamed_614
Caption: obtained using a Keyence BZ‐X700 microscope (Keyence, Osaka, Japan). For antibody information, see Table **S1**  Supporting Information  Click here for additional data file
Genes (5): HBEGF, IL1RAP, PLA2G4D, PLCB2, TTC1

Column: CTM2-12-e1084-s002.xlsx-Sheet1-Unnamed_615
Caption: obtained using a Keyence BZ‐X700 microscope (Keyence, Osaka, Japan). For antibody information, see Table **S1**  Supporting Information  Click here for additional data file
Genes (5): GSTO1, PLEC, RRBP1, SHROOM1, SLC27A5

Column: CTM2-12-e1084-s002.xlsx-Sheet1-Unnamed_617
Caption: obtained using a Keyence BZ‐X700 microscope (Keyence, Osaka, Japan). For antibody information, see Table **S1**  Supporting Information  Click here for additional data file
Genes (5): ASRGL1, GSTA5, PAQR7, PLEKHA5, UBB
